Paper: PMC9181155
Source: Rummagene, which extracts columns of genes from supplementary tables. Genes are given as human symbols even where the study used another organism, and not in the table's order.

Column: ijms-23-06272.nxml--Cluster_of_Differentiation_Protein
Caption: of differentiation—classification determinant of immune cells protein-coding genes, as depicted in the table below (**Table 2**)  Cluster of differentiation proteins with significant impact on the allograft rejection pathway, identified as being significant in the current projectCD28CD40CD80CD86CD152
Genes (5): CD40 CD86 CD28 CTLA4 CD80
